Paper: PMC12686637
Gene lists read by software from the paper's tables and supplementary files (Rummagene). Names were converted to human gene symbols, whatever the organism studied; row order is not kept.

Column: mmc4.docx-0-Gene
Genes (14): ABL1, BRAF, EPHA2, EPHB2, ERBB3, LCK, LYN, MAP3K11, MAP3K21, MET, NTRK1, PTK2, SRC, TGFBR2

Column: mmc5.xlsx-cBioPortal_data-Gene
Genes (19): ANKRD36, BCAN, CPLANE1, CTRC, DIAPH1, EPS15, GON4L, LMNA, METTL25B, NOS1AP, NTRK1, P2RY8, SHPRH, STK11, TFG, TPM3, TPR, TRIM63, TRPM8
